Source: Rummagene, which extracts columns of genes from supplementary tables. Genes are given as human symbols even where the study used another organism, and not in the table's order.

Genes (13): KIF11, KIF15, KIF1B, KIF1C, KIF20A, KIF20B, KIF21B, KIF23, KIF2A, KIF7, NDE1, NUP133, PAFAH1B1
Column: v1.xml-TABLE_1-Family

Paper: PMC13504318
